Paper: PMC10275593
Gene lists read by software from the paper's tables and supplementary files (Rummagene). Names were converted to human gene symbols, whatever the organism studied; row order is not kept.

Column: sciadv.add5002_sm.pdf-3-Gene_sign
Caption: Figs. S1 to S12Tables S1, S4 to S8Legends for tables S2 and S3Legends for movies S1 to S4  Click here for additional data file
Genes (14): HEY1 CAV1 BCL6 HIVEP3 DKK1 DNER CDKN2B GAD1 DKK3 TNC NOTCH1 DCX STMN2 NR3C1

Column: sciadv.add5002_sm.pdf-6-Antibody
Caption: Figs. S1 to S12Tables S1, S4 to S8Legends for tables S2 and S3Legends for movies S1 to S4  Click here for additional data file
Genes (13): ISL1 BCL11B SOX2 SATB2 FOXP2 NEUROG2 APP POU5F1 FOXG1 DCX PAX6 EMX2 SOX1
